Paper: PMC6352710 (part 10 of 14)
Source: Rummagene, which extracts columns of genes from supplementary tables. Genes are given as human symbols even where the study used another organism, and not in the table's order.

Column: mmc8.xlsx-Data_S7_Curated_geneset_list-Unnamed_83
Genes (149): CCR5, EXOG, FZD9, ITGB3BP, RPS16, GPR18, TIAM1, ZW10, TAF5, OR5AR1, SLC38A1, UBE2K, COL27A1, NCF4, RPS3, MED10, CYP4F3, BAD, H4C13, MAPK12, EHD1, FGF18, SLC22A16, POLR2L, MAP2K3, ATP11B, CCR9, SDHD, THBS3, MAPKAPK2, CTSH, GPC5, ST3GAL2, ARHGDIA, RPL27, CNOT11, NFYA, KPNA2, THBS2, CCR2, OR3A2, KCNK13, ADCY4, PIK3R1, MPI, MBD2, TEC, RPA3, MAT2A, HLA-DOA, UBE2E1, ALG14, IL4, STAT5A, RHEB, TGFB3, BTC, UBA52, ACTN4, MAPK1, MAPK13, PRKACB, SOS1, ITGA8, GAST, CACNA1S, RAP1A, CCR7, PSMD2, RFC5, FGG, TRIB3, PSMC2, POLR2A, CDK1, PDE6B, ADGRE1, ARFGAP1, MC2R, PSMA4, AGT, MPL, EFNA3, EXOSC4, AK3, TCF7L2, NPC2, GRIA3, POLR2H, COX6A2, TYMP, H2AC19, RPS6KA2, SLC25A4, RPS23, H4C14, MAP3K7, EIF3I, PSMD11, PSMA2, NRP2, CNOT2, LPGAT1, RPS7, RPS6KA6, ANAPC2, AKT2, CAV1, NDUFV3, HK3, PRKAR1A, IFNA8, ACHE, DHX38, PLCG2, PRKCB, RPS27A, ITGA2, RPL29, DYNLL1, H2BC14, IFNA6, PPP2R5E, PLCB4, ESRRB, HRAS, DSE, MYH7, ANK1, H2BC11, FFAR3, CCNE2, SERP2, GRP, PRKAA2, APH1B, INPP5D, CCNB1, HLA-DQA2, RPS6KB2, PDE4C, IL1B, NELFA, SYT5, LYVE1, HSPA5, TAF13, CPSF3, RPS6KA1

Column: mmc8.xlsx-Data_S7_Curated_geneset_list-Unnamed_84
Genes (151): B4GALT4, CCR8, ETF1, RAF1, UBE2E2, CTSF, KPNA3, INHBE, ITGA1, NUP54, POLR2I, PRKCA, OR8B12, PFN3, TAF6, BUB3, PLCB3, TBP, RPS17, NUP210, PLA2G4D, CCR2, UMPS, H3C7, TSC2, EXOC6, MYH6, ADGRE3, RPS6KA2, EIF3J, PLD1, OGDH, PSMC3, PRKAR1B, MAPK9, GRIA4, PRKCG, ECHS1, MND1, GSK3B, CNOT3, PIK3R3, GNAQ, RPA4, UPF3B, CDT1, ALCAM, FGR, UBA52, CKS1B, PAK1, PDE7A, PDE4D, STAT5B, TRPV1, ESRRG, TNF, APOA1, NEDD4, PALS1, UBE2I, TEAD2, HCN3, CLDN15, HLA-DQB1, HRAS, ATP6V0D1, PPP1CC, CDK1, SHC2, TRIO, RAPGEF1, CASP9, RPA1, RPS6, RPL30, H2BC11, KCNMB4, LEPR, RALB, FFAR2, RPL31, PIK3CD, GJC2, PSMF1, PIK3CG, NFYB, PSMA5, MAD2L1, RPS3A, GYS1, CCL27, NRP1, MECOM, PSMD12, MAOA, POLRMT, HLA-DOB, GRPR, IL4R, CALU, ACKR1, KCNJ2, GNAL, SERPINH1, ADCY4, LARGE2, OR4F15, RPS8, CTSK, RAC2, SLC29A2, COXFA4L2, IRAK1, SLC13A2, ORC6, HMGB1, DOCK10, MTM1, COX6A1, IFNA7, ITM2B, MCHR1, ISY1, MCM10, ANK3, PSMA3, TFDP2, ST3GAL3, PSMD6, SLC4A9, DOK2, H2BC9, MC3R, NUP133, RRM2, CCR6, PRKAB2, XPO1, NCAN, SDC1, ALG11, MAG, MAPK3, F2, PSMD3, FGF17, ALDH6A1, RPS27A, TYROBP, PSME1

Column: mmc8.xlsx-Data_S7_Curated_geneset_list-Unnamed_85
Genes (143): RPL32, PSMD4, PRKACA, UQCRH, RPS18, RPS6KB2, CCL25, AP1S2, HELZ2, CENPO, HAPLN4, TCEA1, PRKACG, GRIK1, INHBB, ANAPC4, AKT1S1, POLR2J, SLC6A19, PRPS1, CCR7, POU2F1, TAF9, H2BC12, RPL27A, RALA, KPNA4, MLST8, GYS2, NEU1, IFNA8, MAOB, AIFM1, SLC9A1, ARHGEF9, RPS4X, PSMA6, CD40, SYK, PDGFC, MC4R, B4GALT5, GLS, ATP2B2, IL5, KCNJ3, POLR2D, CDC20, ASL, MAP2K1, PSME2, CCAR1, PSMA4, CLDN10, COP1, PRKCD, CNOT4, RPS6KA3, GPR132, CBLB, NPAS2, GPER1, RPS9, ACE, IFNA7, AURKB, PLA2G5, OR4F6, UBA52, PDE7A, PPP1CA, PSMC4, ENTPD4, PRKAR2A, PIK3R3, SLC7A7, GRIA2, EFNB1, THBS2, FABP4, RAP1B, F2, CD207, RPS21, RPS6KA4, ATP5F1A, PSMD13, CDC45, KLK3, PSME1, GJD2, DHFR, PSMD6, ORC3, MCF2, PRKDC, FBXO27, ABCA1, CD99, EIF2S2, PIK3R1, SLC9A7, UBE2D2, ACTN1, XAB2, UBE2N, FKBP14, IFNA10, RPA2, CDH24, GALNTL6, HCN2, RPS6KB1, CTSL, NUP37, FGF23, NPB, HBEGF, UCK2, THBS1, CACNG5, SLC16A3, STRADA, VEGFD, GRK5, F2R, WNT1, BIRC2, PRIM1, OR10G8, OGN, GRB2, H2BC11, CPSF2, ZNF25, SP1, HK3, PRKCA, LTB4R, PLOD3, PTCH2, PLD2, PIK3R2

Column: mmc8.xlsx-Data_S7_Curated_geneset_list-Unnamed_86
Genes (146): PSME2, NTRK1, ANXA1, PIK3CA, IFNA8, MLST8, AP1M1, PPP1CB, PRKACB, NUP88, UTS2B, RPS10, ICAM2, GINS4, CUL1, H4C5, METTL3, CENPU, MAP3K13, CCNB3, PIK3CG, MAT1A, ACTN2, LIMK2, ZNF485, DCP1A, STAB1, MUC2, RAB5C, RPS4Y1, PSMA5, PRKN, ACO2, FOXO1, PSMD5, RPS19, ABCC8, F7, POLR3GL, KNTC1, RYR3, ATF4, SLC7A6, MAP2K1, OR4D2, MFN1, CHST7, BIRC3, GRB2, OR1C1, RPL28, GRIA1, TAF1C, GRIK2, CACNA1A, PSMA7, CBL, IL5RA, F2RL1, ATP11A, KCNJ4, RPA3, YWHAB, SLC6A5, POLR1E, KL, CLDN22, ELOC, IFNA10, HAS1, POLA2, H2BC9, EFNA5, MAPK10, ATP2B3, NRF1, CTSV, WNT3A, SGSH, KPNA5, MAPKAPK3, PSME1, MDM2, PXN, MAPK1, PRKAR2B, NELFE, POLR2C, CCR8, CDC20, MAPK13, PRIM2, POLR2K, PIK3R3, MAD2L1, RPS7, NCOA1, DCN, IFNA13, ITCH, PDE8A, APP, MAP3K7, POLR2A, MMRN1, SH3GL2, GLUL, PTEN, MED19, CDC27, EP300, PRKCH, SNRPG, MAP2K2, ARHGAP35, GXYLT2, TNC, UQCRFS1, RPL34, WIPI1, RPS6KA5, CACNG4, GNAS, SLC10A6, SLC7A3, PSMC5, CXCL1, MAPK3, H3C7, MC5R, A2M, ST3GAL3, INHBC, COL23A1, PLCB4, RRN3, ASNS, ASB17, OR10G9, RPS27A, IL6, NEU2, HDAC1, TAF10, TBL1XR1, VAV1

Column: mmc8.xlsx-Data_S7_Curated_geneset_list-Unnamed_87
Genes (143): PPP2R5B, UBA52, MAPK3, UBE2D3, CD9, ITGA2B, CXCR3, ASS1, POLR2B, MAT2A, TAF1B, SKP1, MTNR1A, PRKACB, RPL35A, PRKCA, OXCT1, GRIK3, SAR1B, PSME2, CSF3R, TRIB3, SLC43A1, KCNAB1, RPS11, IFNA10, S100A12, NUP107, TBK1, ITK, DNAL4, CDK1, RPS27A, TEC, DTX3L, RPL29, KIFAP3, ZSCAN25, F9, F2RL2, HDAC11, SHC1, CDC42, SPOCK3, ARHGAP10, MEF2A, RPS20, PIK3R2, AP1M2, IKBKG, ATP2B4, MLST8, ARHGAP35, PAICS, H4C7, IL6, SPTAN1, GLP2R, SMC1A, BAD, GRP, EFNB3, BRF2, PIKFYVE, PRKACG, CD24, ATP5F1B, KLC4, KCNJ5, IFNLR1, ANAPC4, UQCRC2, MAPKAP1, PSMC6, HAS2, PEX11A, MAP2K2, PSMB1, GBP7, SNRNP70, RPL10L, PSMA6, GNAI3, CDC26, HRAS, PRKACA, PSMD7, ANAPC1, GEMIN4, CXCL9, OR4C15, BTRC, MYL11, POLR2L, SLC16A7, FOS, CAV2, NUP35, PIK3CG, SNRPE, BIRC5, B4GALT2, HSP90AB1, SLC9A8, H2BC17, LIMK1, OR10S1, CKAP5, CXCL2, TK1, NUP133, IFNA14, MAPK11, ELOB, H2BC11, ESAM, GNAI1, GUCY1B1, GSK3B, ICAM3, OCRL, PIK3R1, SIRT3, VPS37B, MCM8, SLC35B2, FADD, HCRT, RPS6KA1, UNC5B, OR7D4, THBS1, TAF11, ADAMTS3, WIF1, MUC4, RPS5, CACNB2, MAPK7, MAP2K1, PDE1B, PLPP1, GALR1

Column: mmc8.xlsx-Data_S7_Curated_geneset_list-Unnamed_88
Genes (142): YWHAB, HDAC3, BIRC2, PRKAR1A, RPS12, FGF18, CACNB3, MUC5AC, SLC7A8, ADAMTS2, SNRPA, H4C15, CCNA2, HABP4, REL, OPN1MW, OR6T1, KCNH6, ATP5F1C, SNRPF, PLCG1, PSMB2, CLDN8, ARFGAP1, CAV1, RPL37, PTEN, YWHAQ, FGF19, ELOA, BAD, B3GNT4, SHC1, RAC3, PTPRF, TRAF6, SLC6A18, HLA-DRB1, PLD6, RPS6, MAP3K2, GNAI2, PRICKLE2, BTLA, APH1B, B2M, LUM, NT5E, SPTBN1, CALM1, ZNF510, RAC1, GRB2, NUP85, PIK3R2, PRKACG, CFI, POLR2C, CCNE1, CDC20, MGST1, NT5C1A, PSMA7, OR7G1, G0S2, LTB4R, MTAP, PRKCD, ITGB3, IFNA16, GNG8, HCRTR1, ALG11, RPS21, TAF12, SKP1, PRKACB, GRPR, HSP90AA1, MEF2C, MAPK3, LEPR, SH3GLB2, FES, OPN5, H3-4, ITCH, PIK3CA, F10, PTBP1, SLC4A4, KIF3B, PSMD1, NRG2, ASB3, OR1A2, MLN, RPL7, CD200R1, PCOLCE, CSK, RIPK1, UQCRC1, IFNA13, RPS6KA4, CENPI, CD36, ARHGAP28, SKP2, WNT7A, SOS1, CD68, SLC16A3, H2BW1, SORT1, GRIK4, SLC25A31, TUBB6, FGFR2, S100B, CXCL3, SLC22A6, SDHD, INHBA, HAS3, OSBP, GNG13, UBA52, CIITA, LAT, SMG9, ACTG1, CENPN, SMAD2, RPL31, PPIA, TAF1A, PARN, KCNJ6, PSMD8, PIK3CB, H2BC21

Column: mmc8.xlsx-Data_S7_Curated_geneset_list-Unnamed_89
Genes (136): HDAC10, NDUFA13, HLA-DRB1, PSMD9, U2AF1, PARD6A, PIK3R1, RAC1, ANAPC5, PSMD2, PLPP2, KCNK16, OR4N4, HEXA, EP300, SLC22A8, GPR132, YWHAQ, SRC, SLC7A7, IFNA1, OR1M1, SAA1, MUC6, PRKAR1B, B3GNT7, SEC13, SKP2, FOXO4, FGF10, IFNG, H2BC1, MYL12B, HSP90AB1, H2BC21, MAP3K8, TAF13, PRKACG, PTEN, CTSO, CLDN2, GNAI3, MGST2, RELA, MTR, OR4D2, PSMB3, TRIB3, RPL32, F11R, MTNR1B, NUP214, MAP2K1, SKA2, KCNJ9, KITLG, NCOR1, CDC23, IQGAP1, PCCA, CD2, GRIK5, CHPF, ANXA1, PLCG2, HLA-DRA, RPL6, CCL4L1, PORCN, MAP2K7, EXOC1, APC, TUBB, RIPK2, KIF23, PSMA1, HCRTR2, SDHB, FAU, IFNA17, GHSR, RCC2, TYK2, NMB, ARHGAP24, CCNC, TRAK2, PRKCE, CASP9, UBE2Q1, UCP1, PRKAR1A, GNG2, OR4D5, CXCL9, ITPR2, RPS23, WNT7B, POLR3B, MAPKAP1, EFNB2, SLC35A3, PLA2G3, PSMB1, SUGP1, NDUFB3, EXOSC3, H3C1, RPS7, SOS1, CAV3, SNRPD2, MAPK7, CCNH, CALM2, SNW1, SNRPA1, CD63, GRB2, APOB, RAN, VPS37C, POLR2D, NUP43, POLR2B, KDM1A, IFNA16, H4C9, TK2, PLA2G1B, RPL37A, CCNA1, RPS13, GPRC6A, GUCY1A1, H2BC17

Column: mmc8.xlsx-Data_S7_Curated_geneset_list-Unnamed_90
Genes (139): ATP5F1D, PIP4K2A, LEP, KIDINS220, PRKAR2A, CASP9, CHST6, LSM2, PNPLA8, OAT, RCOR1, EXOSC1, RANBP1, STK11, RPS6KA5, PRKAR1B, PSMB4, WNT8A, NCOA6, SH3GL2, NOD2, ANAPC7, RPL34, UPP1, ANXA1, GRIN1, TBP, MT2A, PIK3CB, TFDP1, OR7D4, GNAS, SLC7A6, CERS3, IFNA2, MAPK1, COL5A3, HEXB, CTSS, POLR3A, SNRPD3, RPS6KB2, NELFA, RASA2, TESK1, OR1I1, FOXO3, PSMA2, ITPR1, SUFU, PRKAG3, IL2, HEPH, OR56B1, MAPK3, WDR1, ACTG2, CDK1, ITGA1, NMBR, KCNAB2, PSMF1, PLCZ1, SEC11C, CALM1, ADAM17, MUC7, CHEK2, GLB1, TRIB3, PSMD3, PSMD10, PRKCG, CALM3, H2BC21, RAET1E, HTR1A, YES1, CHMP6, MDK, RPS24, PIK3CD, IFNA14, SDHC, SRC, KCNJ10, UBE2N, MAP3K2, H3C4, NDUFB1, FGFR1, PLCB2, RHOA, PSMB2, OR6Q1, RAF1, NUP43, SUN2, ITPR3, CD47, GRIN2A, IFNA21, RPS8, PIK3R2, C5AR2, CHST9, MED30, SNRPB, H2AC14, HLA-DRA, SLCO4C1, XRN2, TNFRSF19, ANAPC10, MGST3, POMC, CLDN6, HRH1, RPL38, SLC44A1, ITK, RPS14, UCP2, POLR3E, OGT, MAML2, POLR2E, AAAS, PSMA1, GNAL, ARHGEF12, SEC24C, OBSCN, PRKCE, PCCB, EXOC2, LPAR3, POLR1C, PACS1

Column: mmc8.xlsx-Data_S7_Curated_geneset_list-Unnamed_91
Genes (133): NUP133, PRKG1, CUL1, CLDN5, PRKCSH, AGTR1, CDC23, H3C3, HK1, SLC27A1, CR1, FPR1, HCRT, RPL35A, KCNK17, GRIN2A, RNF138, UCP3, RPS15, ZIM2, PIAS4, COX7B, TSC2, MC4R, MAPK1, SLBP, ACOX1, MAPK3, NDST2, RAC1, FGFR4, GNB1, GRIN2B, RPS25, SYDE2, PSMA3, WNT8B, CXADR, AKT1S1, POLR2F, COX8A, KIR2DL5A, SLC44A5, CALM2, PSMB5, FRAT2, HTR2A, LEP, ARPC1A, HRAS, ATP5F1E, TK2, TUBA3E, PSMD4, DES, AVP, ABLIM2, RBX1, H2AC6, ITPR2, SART1, ABCB10, KNG1, ELL, MAPK8IP2, MAPKAPK2, VAV1, DOLK, PCYT1A, MX1, OR2A1, PRKACA, BCR, INCENP, IFNA4, TLN1, HTR1B, OAZ1, ITGA2, PRKAR2B, SNRPB2, GINS1, MED14, GNG8, DOCK9, CD40LG, OR7G1, CD48, AHCTF1, OR10H4, RBSN, MYD88, RPL26L1, CTNNA2, HS2ST1, RPTOR, CAMK4, PSMA2, TCEA1, CD74, RPS9, RPS27A, CLDN19, NPY, CTSF, SNX2, MYDGF, ENTPD6, OR9I1, NDUFB2, ACTB, IFNAR1, KCNJ12, PIK3CD, ABLIM3, SLC24A1, PDE6H, PRKAR2A, FURIN, H3C1, RANBP2, SULT1A4, TSC1, RAF1, PSMB3, VTA1, RPL39, PSMD11, RCHY1, YWHAB, P2RY10, BRAF, CXCR4

Column: mmc8.xlsx-Data_S7_Curated_geneset_list-Unnamed_92
Genes (126): PIK3R3, NPY1R, AKAP5, ATP2B1, PRKCG, RO60, GRIN2B, GORASP1, SLC9A4, MED21, PLA2G1B, ITGA2B, RNF41, BCAR1, ENTPD5, POT1, GRM5, MANBA, POLR2G, H3C4, AURKA, MTR, WNT2, HS3ST3B1, KCNH7, SNRPD1, RASGRF1, RASSF5, MED31, RPL41, MAP2K4, H3C6, IFNA16, PSMB4, UQCRB, RANGAP1, MYH7, MAPK8, CHST1, PSMB6, RPL37, MX2, PHAX, SOS1, NDUFA10, PSMA4, ESRRA, SEC31A, ARHGAP19, INPP5K, BLK, PRKCA, GNB2, UBE2W, SLC38A5, PSMA3, ATP5PB, MAPKAP1, FGF23, TSC2, TLR3, PSMD5, POLR2A, OR5I1, NELFE, YES1, RPS26, IFNAR2, HTR1D, SEC24D, ZKSCAN5, CREB1, KCNJ15, ABCA6, CD14, OR1M1, GALNT9, H2AC4, AVPR2, ATF1, PSMD6, CD58, RPS6KB2, NUMB, OR9Q1, LAMC3, RPS15A, NCOA6, BAD, VAV3, CYBA, PRKAR2B, FPR2, PSMD12, B2M, PLA2G2D, SRGAP1, OAZ2, HK2, ELOC, GABRD, SRC, RASA1, TFB2M, GNRH1, IFNA5, RHOA, FN1, RPS10, SEH1L, IL1R2, NCF1, CLDN1, CASP9, CARD11, PPP1R3C, UBE2J1, SRSF1, HCRTR1, HTR2B, MAPK3, CNR1, SYF2, RAC1, DNAJC3, EP300

Column: mmc8.xlsx-Data_S7_Curated_geneset_list-Unnamed_93
Genes (125): RAE1, PSMA1, MAPK7, ATP5MC1, OR2A12, PSMD13, GNB3, PDE6G, ITGA5, PRKACB, PIK3C2A, OR1I1, LIMS3, NFKBIA, DLK1, SRSF1, ODC1, NDUFAB1, ITPR1, PSMB5, OR9Q2, SERPINA10, RPS27A, CPSF7, RPS16, ARSG, KIT, MAPK9, RPS11, MAP2K5, CYBB, PSMA5, GNRH2, NNMT, NSL1, COL6A2, ANAPC11, HCRTR2, CRNKL1, NUP88, ALAS1, NCAM1, H3C3, IFNB1, CALM3, NR5A2, KCNJ16, PIK3CG, PSMB7, UBA52, DNAJC6, CTNNB1, FOXO1, SLC4A7, PSMA4, PSMD7, ENTPD3, IFNA6, RPL36A, TLR4, EXOSC5, HTR2C, ICAM1, CDK4, TYMS, ANGPTL4, GSK3B, ROCK2, CBLC, MAN2B1, CUL1, WNT3, RPS27, RPS6KB2, RHOB, STX4, POLR2H, UQCRC1, ST8SIA3, RAPGEF1, MLST8, SOS1, ZFPM2, KIF15, ELOB, RPL37A, TRIM21, MC5R, GNA14, YWHAB, IKBKE, GRIN2C, WWP1, ATF2, CNR2, MYH6, FUT5, MAPK1, EFNA2, CDC6, APOBEC3G, FPR3, HK3, CASP8, KCNQ4, COX7A1, SYDE1, HTR1E, NUP188, GNG12, SNRPD2, NUP54, PPP2CB, HYAL2, SRSF2, PRKCQ, KIF2A, H3C11, AKT1S1, H2AC18, MED23, CALM1, NPY2R, IL26, B4GALT6

Column: mmc8.xlsx-Data_S7_Curated_geneset_list-Unnamed_94
Genes (126): NGF, PSMD8, OPN3, OR1S2, MAP3K7, KCNAB3, SLC67A1, SPCS2, PTK2B, ENTPD1, RNMT, CYP39A1, RPS17, DOCK6, PABPN1, HSD17B12, COX7C, BRCA1, IFNG, CLDN11, CLDN15, ALB, CALM2, VAMP2, RPS6KA1, WNT16, MED17, GABRE, GNB5, TYROBP, YWHAZ, NEO1, UBE2D4, H3C8, POFUT1, GNRHR, UQCRC2, PPIL2, IKBKG, SLC7A8, PSAP, CD70, NPY5R, CCT5, SLC4A8, WEE1, NCK2, EGFR, SNRPD3, RASGRF2, AP2A1, MAPK10, PPP1R3A, RPL38, OGDH, IL19, HRAS, ELOA, SLC16A8, ATP6V0E2, MOS, SRSF3, SRSF2, H3C4, ARHGAP11B, MDM2, POLR2I, PTGDR, SRPRB, ITGA9, OR2M5, ASAP1, GNG3, RASA1, ADORA2A, U2SURP, PIK3C2B, COL6A3, RPS27A, NEDD4, HMMR, SHC1, CDKN2A, TAB1, PSMA2, NR5A1, ARF6, FBXO5, RAP1A, IFNA7, EXOSC9, PSME1, CREBBP, OR10H4, PSMB6, PPP3CB, OR7D4, FOXO3, SAR1B, MT-ND6, RPLP0, B4GALT4, RPS12, SMC3, POLR2D, RHOG, LIG1, HTR1F, PSMA5, PSMA6, WNT5A, PSMB8, H2AC20, MAPK1, CHST15, FGFR1, CAMK4, PDHA1, MLST8, HDAC3, CDK1, GRIN2D, MAPK11, QRFP, H3C6, COX7A2

Column: mmc8.xlsx-Data_S7_Curated_geneset_list-Unnamed_95
Genes (125): H3C11, HRAS, RAMP3, FGD3, CNR1, NT5C1B, PSMA3, RPS28, PSMB7, PIK3R3, MYO6, CTNS, CBX5, GNG4, BTK, MED26, SLC15A3, RAP1B, PSMA7, PSME2, HSPG2, TRPC1, MAPK13, LYN, BCAR1, UBA52, IFNA8, OR9A4, PRKAG2, PIGP, PLCG1, SLC12A6, TINF2, RAB27A, SRSF3, PPP2CA, BCL10, HNRNPA1, SELP, CTNNB1, SOS1, PSMD9, COL5A2, CASP9, CDKN1C, YWHAQ, ABCD1, PIK3C2G, ELOC, TPR, COX6C, WNT3A, EFNA1, PDHB, AP2A2, H3C1, CENPP, KIR2DL1, ELL, YWHAB, PTGER2, RNGTT, CUL5, MT-ND6, GANAB, CRK, NGFR, RAB5A, IL10, POMC, ZNF620, PSMB9, PRKACG, GABRG1, NDUFA9, ARF4, HRH1, ITPR2, CDT1, OR2M3, B4GALT3, FGFR4, RPS18, NUP88, CHMP1B, PSMA6, KCNG4, VAMP7, CCR10, H3C12, VASP, RPS13, POLR2J, OR1S1, ATP6V0A2, NTSR2, HTR5A, DLG1, NTS, XRN1, SRSF4, PLCB1, SLC35D1, KAT2B, RPS6KB1, IL1R2, UQCRFS1, SHC1, CDK19, DCK, IFNGR1, PRKCZ, BRCA2, APP, LAMP2, SNRPE, CLDN7, RPLP1, ASB1, ITGAV, RPL39, HLA-C, OTC, TNFRSF11B, TLR1

Column: mmc8.xlsx-Data_S7_Curated_geneset_list-Unnamed_96
Genes (127): RPS19, ACTN4, DPYSL5, SPP1, TLR1, MAD2L1, OR5C1, GABRG2, ATP5F1B, BUB1B, UBE3C, POLR2C, NT5C, SLC25A31, HCAR2, AP1B1, RB1, NTSR1, DVL3, IL10RA, TSG101, EXOSC4, WEE1, OR10Q1, OR2T12, FABP4, GNB4, PRPF3, PMPCA, LIPA, B4GALT2, NRAS, PRELP, FSHB, TMSB4Y, PPP3CA, RPS14, RPL41, LSM10, H2BC18, PLCG2, ALDH7A1, UBA52, H3C10, OAS1, POLR2K, GCNT4, FOS, PIK3C3, PTGER4, PAK1, PPP2R1A, RAMP1, RPS29, BCHE, RHCG, VAV3, PSD2, FGF23, NUP62, PIK3R5, PSMB8, CRKL, TFRC, COL5A1, TNIP2, NDUFA9, HLA-B, PSMB1, LEPR, MAP2K6, WNT6, CDK1, PSMB10, UGT2B28, RPLP2, MED27, IFNGR2, PSMA7, UQCRH, SKP1, CCNC, ZNF324, BTRC, PLXND1, HRAS, NDST1, HTR2A, GPR4, CDKN1B, CDC45, RPS6KB2, GNG5, AKT1S1, HSPA8, CNR2, SOS1, PDK1, LCK, PSMD10, H2BC13, COL6A1, CALM3, SMC1B, MAP2K1, ITGB1, IFNA10, ASB4, MED15, MT-ND5, MYL12B, ITPR2, MMP14, RAC1, PLCB3, SRSF5, CCNH, KCNB2, SNRPF, NEFL, CLDN22, ART3, PSMA4, H3C8, TCEA1, SRSF4, RHOT2

Column: mmc8.xlsx-Data_S7_Curated_geneset_list-Unnamed_97
Genes (120): USP8, ACSL5, TDG, SRSF6, CRP, PSMB2, TUBG2, PRKCZ, PIGT, CASP1, SPCS3, PIK3R1, CLDN4, TP53, PLCB2, SRSF9, GABRG3, RPN1, KIR2DS4, MAPK8, ACTG1, ACTA2, OR5B17, FABP1, PSMB9, TRAM1, KALRN, GRIN1, AP1S2, OAS2, NEURL1, GIT1, PSMD11, MAP2K2, RXFP4, EXOC4, FGF18, GPC3, RAC2, SLC16A8, NSF, OR2M5, CAB39L, OPRD1, H2BC15, ITPR3, GNG8, SOS1, IFNA14, SEMA3A, H3C12, NTRK1, HS6ST2, SRC, SLC26A4, SMOX, CDKN1A, CCL15, PSMF1, H3C2, ASB2, NDUFA7, CLASP1, MED7, COX7A2L, PAH, MAPK8IP3, ZNF473, MAX, OR14C36, PTGIR, PIK3CA, NECTIN4, CCNT1, SRSF5, CXCR6, PSMC1, ADCY8, MT-ND5, MUC21, SNRPG, RPS20, AR, NME7, SLC7A11, NUP43, ESAM, LCP2, HYAL1, RAD51C, PSMB1, HTR2B, AP2B1, ITGB3, PPP2CA, YWHAB, KCNJ2, POLR2L, GNAI3, PSMA5, OR4K14, FZD10, H3C8, GINS4, TJP1, RPS15, CAMK4, PLD1, FSHR, XCR1, GNG7, AQR, TLR2, PLCB4, CDT1, LAMA1, RPL36A, PDK2, RBBP4, UBE2J1

Column: mmc8.xlsx-Data_S7_Curated_geneset_list-Unnamed_98
Genes (125): AK3, SOS1, SPCS3, IKBKB, RAMP2, PSMB2, U2AF1, IRS2, GRM5, NDUFA8, PSMD12, OR2T34, CDKN2D, H3C10, GALNT7, RNMT, ANAPC11, SEC11A, IL10RB, RPS21, CDC7, GRIN2A, FABP6, MAPKAP1, MED20, PRPF4, MCM2, NUP133, GNG10, OAS3, AGRN, STAT1, PSMC2, H3C11, GAST, CRK, MAP3K6, YWHAB, TLR3, PSMD6, IFNA16, LYN, UNC5C, PPP2R3B, CCNT2, RPS15A, USF3, TPD52, NUP54, OR2M3, PPP2R1A, OR1L6, CUL1, PDPK1, STARD13, ABCB4, C1QBP, RPLP0, COX5A, PSD4, AP1M1, UGT1A8, CLDN3, ASB11, DVL2, HSPG2, PIK3R2, OR5A2, SLC7A11, SLC2A1, HLA-DMB, NDUFA7, NTRK2, ADCY9, PSMA6, PCBD1, APP, CREB3L2, KIRREL2, MSN, MCM8, PTH, KISS1, B3GNT7, KCNJ3, MAP2K5, TP53BP1, ERAP1, RELT, RPN2, ITGA9, HTR2C, PDK3, CD48, H4C1, ARHGEF12, KCNK6, CASP9, IRF5, BCR, PSMB10, SRSF7, CHSY3, DNER, ABCA4, TSC1, WWTR1, PPP2R1B, RBL1, GABRP, OPRK1, RAB13, PIK3CB, FGF17, DCTN1, RAD51B, UBA52, PSMB3, SRSF6, PRDM4, DNAI2, NPBWR1, BRAF, FSHB, H2BC14

Column: mmc8.xlsx-Data_S7_Curated_geneset_list-Unnamed_99
Genes (120): ACKR1, KNG1, ELOB, HERC5, SEC61G, CALM1, NDUFA8, UGT1A9, STIM1, ITPR1, CTDP1, LEP, B4GALT3, STAT3, ADCY6, RAC3, WWP1, H4C4, PIK3CG, GABRR1, FZD5, PSMD13, OMG, LIN9, RPS23, NPBWR2, PSMB3, ARPC1A, POLR1H, MAPKAP1, IFNA17, PPIL2, PAX8, SLC2A2, RBSN, SRSF7, TPD52L1, ASB5, DEPDC7, KCNQ2, RPS2, GRIN2B, CUL1, PTHLH, OR4L1, ZNF500, NCOR1, CDC45, PIK3CD, APIP, STAT1, LSM3, UGT1A7, KIR2DS3, QRFP, SKP1, ADCY8, RBL2, HRAS, PDK4, CD36, CASP3, GRB2, LAPTM4B, PSMA7, DAD1, SLCO1C1, NRP1, AP1G1, FGF18, GNG11, H3C2, CXCL8, LHB, SMG8, OPRL1, OR5A1, PSMC1, ATP6V0D2, RPLP1, CPSF7, CCAR1, MCM3, H3C6, ACSL1, EXOSC5, SRGAP2, UQCR11, ARRB1, IDS, KL, AKT1S1, GABBR2, BAD, ATP5MF, OR2T12, HLA-DMA, NCK2, PAPPA2, UBE2R2, NELFA, PSMC3, CCNA1, B4GALT6, CXCL11, CHAD, IL1A, PIK3R3, RNGTT, GNG13, OR2T10, ACTB, CXCL12, EPOR, TLR4, KCNJ4, MAPKAPK2, PGM3, RPS16, ANAPC13

Column: mmc8.xlsx-Data_S7_Curated_geneset_list-Unnamed_100
Genes (117): PSMC2, PAK4, NR1D1, HLA-A, PABPN1, IL11, METTL3, ROCK2, ANAPC2, STAT3, ANGPT1, IFNA21, PARD6G, USP8, FURIN, PSMB4, PPARA, MED13L, GNGT1, PSMC4, COX6B1, PLCB2, IP6K2, KCNQ3, UQCR11, PTH1R, OPRM1, BCL10, AADAT, PSMB1, OR2T4, FGF17, H3C3, CCNA2, HLA-C, RPS24, RYR1, KIF9, CCNH, CCND1, KCNJ5, MAFF, SF3B4, IFNGR2, UGT1A6, MOS, OR14C36, IL6, FZD3, MBOAT4, IL19, ASB6, NCOR2, IDUA, STAM, DET1, RPL13A, SAE1, SYK, RPLP2, CALM1, HTRA2, PLA2G2C, MAPK3, TLR5, CASP9, GABRB3, MAP3K12, CDKN2B, STAT5A, BAIAP2, B4GALT5, MCM8, ATP5ME, GSK3B, CTNNA2, PPP1CC, CXCR3, NPSR1, PIK3CG, CDK1, CCR10, H4C6, TSG101, BAD, SLC38A2, AK7, UBA52, PPP2R2A, SIRT5, RPS3, PTEN, IKBKG, ARHGEF2, MCM4, FZD2, APP, UPF3B, TCF7L1, IL1B, NMT2, OR2M3, NAPSA, OR4D6, CXCR1, ADORA2B, RPS17, ARRB2, ZNF658, H4C1, PIGA, IFT57, XPO1, ATP6V1C2, ACSL3, DNM1, PGLYRP2

Column: mmc8.xlsx-Data_S7_Curated_geneset_list-Unnamed_101
Genes (113): OR2T12, PRLHR, CCNT1, GNB1, OR2T11, PCSK6, DYNC1H1, IL3RA, UBA2, OR2T34, PIGC, MITF, CUL1, LTA, PSMB5, CACNA1D, H4C12, RPS18, ZNF337, OR4D11, UGT1A5, RAC1, H4C4, NUP107, ATP5PF, PLCB1, RPA1, OXT, PPP1CA, MAX, H2BC9, SNAP25, HSP90B1, MPL, NDUFA6, SLC6A20, RAP1A, PIP5K1C, MLN, CALM2, CDKN2C, H4C1, KIDINS220, IL1R1, PIN1, PARD6G, GNGT2, FGF19, PKMYT1, SLC17A8, ADCY7, ITGA4, ADAM12, ITPR2, NDST3, CXCR2, ADORA1, STAT5B, ATP6V0E1, CREB3L4, ASB7, GABBR1, CCNA1, CXCR4, ARHGAP18, RPS2, PPARG, MCM5, CNOT11, COL5A3, PSEN1, SF3A2, XRCC4, PIGN, PSMB2, ATF4, NUP155, PSMC5, PTH2R, PSME1, IL4, HDAC9, RPA4, IQGAP2, STAT5A, CLOCK, SEC61A2, F11R, PCSK1, RPS3A, PPIH, HEXB, FGFR3, IFNB1, KCNJ6, RPS25, PARD6B, PSMC3, LAT, MAP3K7, KIF4A, CBL, MAN1C1, CCL2, USP1, KRAS, DKK1, SDC1, PLCB3, PIK3R1, NUP43, NRG2, ACSL4

Column: mmc8.xlsx-Data_S7_Curated_geneset_list-Unnamed_102
Genes (114): PSMB3, ASB8, STAT5B, FZR1, MAPK1, PIK3R3, GNG2, PLCG1, HLA-B, CCNE1, TRAF3, XRCC5, RPS3, CCNA2, ARHGAP29, ITGA3, RHOBTB2, ARHGEF4, TJAP1, FASN, RGS21, PDCD1, ITPR3, ATP6V1E2, STK11, RIPK2, ABL1, CXXC4, RPS4X, H4C6, TRIB3, OR52A1, DYNC1I1, IRF7, OR14C36, KIR2DL4, RNF220, NUP133, SMC1A, CSAD, IL10, ARAF, FUT2, KCNJ9, ATP5PO, XPA, FZD2, H4C11, NPB, APP, GSPT2, GABRB2, PIK3R2, NTF4, KAT2A, CRKL, NCKAP1, CALM2, FGF23, BTK, IL17A, RHOA, UGT1A9, RPS26, IL1RAP, NCOR1, ADGRE2, P2RY1, PSMC6, GRIA1, CALML6, NUP93, PPID, AP3S1, IL3, STAT6, GNB4, MED1, CXCL10, PIGF, BID, KLC2, OR10J5, ANAPC4, ADCY5, MCM6, RPA2, KIRREL3, PSME2, UBA52, CDK2, HS6ST1, OXTR, CCNT2, ADCY9, UTS2R, PPP1CB, SLC38A4, FGFR1, CASP8, CDK1, PSMC4, PSMB6, NDUFV3, FYN, CHST5, HDAC4, TSPYL2, PTBP1, FTH1, RPS19, AGRN, OR2T10, KIF4A

Column: mmc8.xlsx-Data_S7_Curated_geneset_list-Unnamed_103
Genes (114): ARHGAP12, ACTN1, RASA1, TGS1, TSC2, MED19, CYCS, IL5, GMPS, STX1A, PSMC5, H3C13, CHRNA9, KHK, ULBP1, SPTAN1, EP300, RPS27, CTDP1, UTS2B, RXFP1, ARHGEF3, PI4KA, MT-ND4, KISS1, PSMB7, CYP4A22, IRAK2, THBS1, OR2T4, FYN, CDC26, NR6A1, PRKCI, H4C12, CXCR4, AZIN1, AVP, OR11H6, KCNJ10, UBA52, PRKCA, RAP1B, DYNC1I2, ADORA2A, MGAT4B, SERPINE1, PTK2, PSMB4, HEBP1, MED18, SLU7, OR2B11, CALML6, H2AC8, PIK3R2, RPS4Y1, ASB9, MAPK3, UPF3B, TRAF6, CLDN19, H3C2, MCM7, SEMA5B, NUP54, IL18, ATP6V1E2, DVL1, ATP5F1C, CCL4L2, SUMF1, SQSTM1, PIGH, NR5A2, CALM3, KNG1, PSMD1, ELOC, CCNH, RPS3A, GRIA2, RPS20, TICAM2, RAF1, UBA6, CUL5, OR6C3, MAML1, NPW, SMC3, IL1RN, SNRNP70, FTL, CHST2, RPA3, SUGP1, RARB, FXN, ATP6V0D1, CCNA1, VAV3, UBE2D1, NMB, NUP58, PLCD1, XPC, ITGA2B, SDHD, SUSD5, SF3B5, H4C3, UGT1A4, RHOB

Column: mmc8.xlsx-Data_S7_Curated_geneset_list-Unnamed_104
Genes (110): PTPRF, RPS27A, SIN3A, CCNB1, KIR2DS1, PRKCD, THBS2, ITGA7, SRSF11, CLDN14, UGT1A1, PDGFA, ZNF285, XRCC1, NPS, NMBR, BUD31, H2BC17, ABL1, ELOB, PSMB5, PRKCB, PHF5A, CHST3, DEFB104A, KNG1, PSMD2, FUT8, PLAUR, POFUT3, SSB, NTF3, IKBKB, KEAP1, PPP2R2A, ELOVL2, LCT, TP53, ADCY10, PSMC6, RPS4X, OR10T2, PPP3CB, H4C8, FDFT1, CAMK4, H2AC7, RBX1, IL2, UBE2W, APH1A, CHMP6, STRADA, PRLH, ARHGEF6, STXBP1, IL2RG, XCR1, ABI2, OAZ3, MT-ND4, PI4KB, GABRB1, MCOLN1, HRAS, FN1, H4C11, FOS, OR2T34, PRKACB, KCNJ12, NPR2, OR1L4, CCNE2, RALA, RPS21, BAK1, GALR1, MNAT1, PKLR, CXCR2, MED24, GPR17, LSM2, TNFRSF9, NUP37, GRIA3, ACTN2, GRIN2C, PSMB8, SLC6A15, POM121, PDP1, DYNC1LI2, FGF14, OR2T11, ANAPC13, CHSY1, UBE2E1, SNRPA, FGF9, SDHB, PML, RPS5, BTRC, RHOC, MT-ND4L, FOSL1, G6PC1, CXCL9

Column: mmc8.xlsx-Data_S7_Curated_geneset_list-Unnamed_105
Genes (108): ATP6V1F, NUP153, PDPR, SHC1, PSMB6, PIK3CA, FBXW7, CASP9, H2AX, SRSF9, IRAK1, SOCS3, INSR, ITGA5, PCNA, GRIN2D, KRAS, CCNE1, GALNT16, F2, UBA52, SEMA3B, SDHC, POLR3K, UGT1A3, VPS37B, OSM, LUM, CEL, THBS3, RLN2, DCP1A, PHF5A, CTNNB1, MED12, SNRPA1, RPS6, FYN, PSMB9, PCSK5, GAL, PTK2B, RALB, MT-ND4L, AVPR1A, KCNJ15, OR10J5, RPS6KA2, IQGAP1, PSMF1, IL2RB, DNM2, GCG, PIK3CG, PMM1, B4GALT1, GRIA4, H3C10, BAX, RANBP2, ULBP2, H4C2, CD44, NELFE, CLDN15, AP1S1, IL2RA, RRM2, PSMD1, H4C3, SYVN1, SLC37A4, RGS21, CUL1, PRKCA, DHX38, PNMT, TPR, XRCC4, SH2B1, STARD8, DYNLL2, PDGFB, L1CAM, RPS28, SH3GL3, OR2T10, PPP3CA, KNL1, FPR3, GPR18, OR10X1, ZNF544, ABCC8, NTS, XAF1, ADCY7, SLC47A1, RARA, WEE1, FDPS, MED9, OR4C3, PIP4K2A, ST6GALNAC3, H2BC21, RPS4Y1, RPS23

Column: mmc8.xlsx-Data_S7_Curated_geneset_list-Unnamed_106
Genes (106): SNRPB, SCT, KIR2DL2, UBA52, PRKN, VPS37B, F2R, SRSF10, H4C5, RBM8A, PTF1A, NDUFA12, BCL2, NDST3, SOS1, PSMD2, STAM, ZNF311, OR2T8, H4C1, FGF8, AKT1S1, PMM2, H2AZ1, RAP1A, H3C15, RPS5, MAPK11, RXFP3, KL, NPSR1, PRKCA, XRCC5, UBE2N, RPS7, RPS6KA3, OR2B11, CYP2W1, KIF26A, MTNR1A, COL5A1, GDF5, CD226, GRIK1, SLC30A5, HEXA, AVPR1B, CDC42, SLC29A3, PDE1A, NTSR1, TFAM, HAO1, FHL2, LIPC, KCNE1, AGPAT5, IRAK2, H4C8, TRIM36, OR4S1, POLR1B, CBLB, GCGR, PPP2R5A, THBS4, SAMM50, PSMB7, UBR1, VAV3, SKAP2, PDPK1, LPAR4, CCNH, OR10Z1, RHOG, MT-ND2, WNT10A, PPM1B, TTK, PRPF4, PLA2G1B, RPS29, RPS24, VAMP2, GINS1, IL2RB, CXCR1, CDC7, FPR2, CDK1, PPP2R2B, PRKCB, PSMB10, GSK3B, ARHGAP11A, UBE2F, SLC41A1, KCNJ16, RALGDS, H3C13, SRSF1, CLDN9, ARSB, PSMD3, HS2ST1

Column: mmc8.xlsx-Data_S7_Curated_geneset_list-Unnamed_107
Genes (105): NPC1, COX6B2, ARHGEF6, CDC45, PLA2G2A, OMD, OPN1MW, OR1C1, WNT4, SCTR, H4C13, RPS8, GRIK2, AKT1, SRSF6, PECAM1, ARSG, LAMB1, PALB2, SLC35C1, WASL, CD99, CNDP2, NUP133, OR10T2, ROCK2, GAB2, RRAS, MSN, H4C4, GCK, COL4A6, B3GALT6, MTNR1B, MKNK1, PNP, OR6K6, OR2T3, FGF17, RAP1A, UBA52, BCL2L1, WEE1, PSMD6, PSMC1, MED29, H3C12, SRSF11, LAYN, IRF1, IL2RG, DHFR, PSMD3, MCHR1, HAP1, CCNE2, SYT5, RPS25, IL15RA, PSMD4, UBE2Q1, MYBL2, CBL, SKP2, OXT, PIK3R1, SRSF2, FGF7, PSMB8, TSG101, GJA9, PDE1B, H2BC5, KIR2DL3, H4C2, ATP6V1G1, SMG9, PKMYT1, PLCB2, NUP85, GABRA1, PIK3R3, SNRPB2, SEMA3E, MAOA, GATA1, SDC3, MT-ND2, FPR1, ARHGEF11, PRKCG, MAPKAPK3, CACNA1C, POMC, PDP2, DEFB127, PLCB3, CHST6, DPM3, TSC2, ZNF547, MLN, MGAT4C, OSM, RPS6

Column: mmc8.xlsx-Data_S7_Curated_geneset_list-Unnamed_108
Genes (108): TALDO1, GNG13, HLA-A, CCNB2, ROCK1, H4C5, PDPK1, PSMD5, MAD1L1, LARGE1, COX6B2, CCNE2, SACM1L, MYC, CLDN11, HGS, RBX1, PSMA1, TXNDC5, RAP1B, PPP1R3D, MMP3, H4C6, FGF6, MDH1, CLDN12, PRKCD, CDK2, CDK1, RPS7, FGF16, COX7B, PIGG, GABRA2, CDC6, PDYN, IL15, SNRPA, FAAP100, EFTUD2, MAPK1, SNAP25, MT-ND3, NUP214, GRIK3, ZIK1, PIK3R2, AKT2, CLDN22, PIK3CB, KLHL9, RPS26, PSMB9, OR10X1, SDHA, DEFB129, GPER1, PDGFRB, PRKAA2, UNC93B1, H2BW2, OXTR, PCSK6, POLR3D, TNFRSF10A, OR6N1, PSMD4, PLA2G4A, H2BC3, OR2W3, SUMF2, RIT2, RRM2B, NPR1, PLCB4, SLC22A15, IL3, PSMC2, HS3ST4, SLC17A5, ADORA2B, XPO1, NPY, NOS1, RPS9, GATA2, ARHGEF17, H4C14, ACSS2, GDF1, LAMC1, OR1A2, CHSY3, TSHB, ITGA9, MAFK, SMOX, SRSF3, PIAS2, CBL, SMAD3, SOS2, VAV1, IRF2, DPYSL2, SNRPD1, GHRH, MDM2

Column: mmc8.xlsx-Data_S7_Curated_geneset_list-Unnamed_109
Genes (107): GHRL, OR2F1, CUL7, RIT1, SNRPD2, GDNF, RPS27, RPS27A, SRSF4, NUP37, RPS10, P2RY1, BRIP1, FGF5, TSHR, RBM8A, CDK1, ACHE, LIMK2, PIGX, FGF10, FGF19, CYP26B1, ITGAL, HS3ST3B1, GNG12, PPP2R5E, PIK3CA, POLR1B, CNTNAP2, PSMF1, PSMD5, GATA3, NPY1R, OR6V1, COX7A1, GRIK4, H4C13, CKMT1A, CXCL13, B2M, SLC39A4, ADRA1D, CACNA1F, PRKAB2, NEK2, HTR4, TCF7, MDH2, PDE1A, AAAS, SDHB, OR10Z1, CDC25A, PGF, CLDN10, PROKR2, IRAK3, H2AB1, ASB15, COL2A1, ZNF615, GABRA3, H4C12, HDAC1, ATRIP, RHOBTB1, ABLIM1, PPP2CB, IL15RA, TNNC2, COX4I2, DOCK5, IFNG, FCGR1A, SCARB2, MLNR, SNRNP40, IRF3, SNAPC1, SKP1, PIK3CD, PSMA2, FGF18, GHRHR, TLR10, NUP107, GNPTAB, RPS8, PPA1, MAPK1, MAPKAP1, RPL36, IL3RA, SRPRA, NCOA6, CLTCL1, PLA2G5, PSMC3, RGS21, ERBB4, CDC26, MAPK3, PF4, MLX, ADCY8, PSMB10

Column: mmc8.xlsx-Data_S7_Curated_geneset_list-Unnamed_110
Genes (103): CLDN8, PLD1, PSMC4, NCF1, PFN1, COX7A2, NUP85, HRAS, P2RY2, GALNT1, H3-5, GRIK5, TP53, PICALM, H4C11, ITGAM, PSMD7, NMS, NPY2R, MCM8, FGF17, AGPAT3, SMAD4, CALM1, HSPA2, SDHC, AKAP1, CDC42, HYAL1, PTGIS, OR2B6, IL5, NUP133, HTR5A, RYR2, GFRA1, IFNGR2, AUH, E2F5, CACNA1S, RAF1, NUMA1, IFNGR1, RPS9, MYO6, PSMA1, PPP2CA, OR6K6, TKT, CDC25B, OR6Q1, CUL1, RSPO3, IRF7, YWHAB, CXCL10, MAD2L2, CDK19, SATB1, MBD4, NMB, MTOR, HSPA1L, SRSF5, HS3ST3A1, GALNT10, RPS11, SKP2, SNAPC2, RPS27A, MT-ND1, MPZ, PIK3CB, RPS6KA1, SRGAP3, CDK1, POLR2J2, ZNF493, SSR1, GATA4, MT-ND3, PENK, GRB2, DDX23, H4C14, NAGLU, GPR39, COL3A1, LIMK1, EIF2AK2, EEA1, PSMC1, PSMA3, LTB, ADRA1B, GABRA4, PARP10, SRSF7, ASB12, SNRPD3, GHSR, POLR3GL, ELL

Column: mmc8.xlsx-Data_S7_Curated_geneset_list-Unnamed_111
Genes (102): TNFRSF25, PF4, ZMYM2, PSMD6, OR9A4, PTGS1, SNRPE, COX6C, PIGV, P2RY6, LIMK2, OR9I1, HPRT1, PSMA2, RASGRF1, SDHD, ABLIM1, AKR1B1, PSMC5, H2BC12, ADRA1A, SRSF6, VEGFB, RPS12, RAC1, B2M, VIP, CDK4, DTNBP1, CTNNA3, STX1A, DHX38, CDC23, SERPINA1, IKBKG, OR6N1, RYR3, FBXW7, PSMA4, SNCA, HTR6, HSPA1B, CCNH, PSMC2, GATA6, JUN, SLC22A11, OR1J4, GALNT2, PLCB1, NMBR, TMLHE, CALM2, ORC1, GFRA2, PSMD8, PIK3CA, GRIN1, RPS10, IL5RA, GIP, NUP88, COX7B2, PPP2R1A, PIK3R1, BIRC5, HS3ST2, SEH1L, PLD2, NEFL, H2AC20, G3BP2, FCGR2B, MAPK14, FFAR1, KL, RPS6KA2, COX4I2, FGF3, MAPK8, ZNF619, APP, CLDN6, AGPAT4, GABRA5, COL4A1, ITGAD, NPY5R, BID, NUP214, FGF11, H4C3, MND1, SNAPC3, SNRPA1, PPP2R5D, DOCK8, MPZL1, TNFRSF10D, IL15, CLN5, RPS28
